Paper: PMC7648099
Source: Rummagene, which extracts columns of genes from supplementary tables. Genes are given as human symbols even where the study used another organism, and not in the table's order.

Column: 41398_2020_1050_MOESM7_ESM.docx-0-Gene_symbol_in_H_Sapiens
Caption: A total of **2**  Supplementary Table 2
Genes (26): ZBTB20, DGKH, GLRA2, ELAVL2, TAOK1, GRIN2B, LYST, BIRC6, ZBTB37, NEFM, UBN2, CDH8, GRM3, CACNA1E, FGF2, SCAI, L3MBTL1, LRP1B, NTS, SSTR3, PVALB, ADRA2B, VPS13A, AGO3, RFX3, LRRC7

Column: 41398_2020_1050_MOESM10_ESM.xlsx-Supl_Tab5-Gene
Caption: 0.00312. At the SNP level, a significant association was found between CIS score and rs7**5**  Supplementary Table 5
Genes (24): PVALB, LRRC7, ELAVL2, BIRC6, L3MBTL1, SSTR3, ZBTB20, NEFM, AGO3, NTS, TAOK1, LRP1B, LYST, RFX3, ZBTB37, FGF2, GRIN2B, CDH8, SCAI, GRM3, UBN2, DGKH, CACNA1E, VPS13A
